Source: Rummagene, which extracts columns of genes from supplementary tables. Genes are given as human symbols even where the study used another organism, and not in the table's order.

Genes (20): MSH2, CDKN2A, BAP1, APC, EPCAM, BRIP1, BMPR1A, NF2, CHEK2, CDH1, ATM, MEN1, MSH6, FLCN, MUTYH, NBN, MAX, BRCA2, BRCA1, MLH1
Column: GCC-60-73.nxml--Panel_of_diagnosis_genes_sequenced
Caption: Between **2**  Genes in the research panel of 11 genesBARD1FAM175AFANCMMLH3Mre11aPMS1RAD50RAD51RAD51BRINT1XRCC2

Genes (18): SDHAF2, POLD1, SMAD4, PTEN, RAD51D, SDHB, STK11, VHL, SDHA, PMS2, TP53, PALB2, SDHC, SDHD, RET, TMEM127, POLE, RAD51C
Column: GCC-60-73.nxml--Unnamed_2
Caption: Between **2**  Genes in the research panel of 11 genesBARD1FAM175AFANCMMLH3Mre11aPMS1RAD50RAD51RAD51BRINT1XRCC2

Genes (10): FANCM, BARD1, PMS1, XRCC2, RAD51B, RAD50, RINT1, ABRAXAS1, MLH3, RAD51
Column: GCC-60-73.nxml--Panel_of_research_genes_sequenced
Caption: Between **2**  Genes in the research panel of 11 genesBARD1FAM175AFANCMMLH3Mre11aPMS1RAD50RAD51RAD51BRINT1XRCC2

Paper: PMC7756731
